Source: Rummagene, which extracts columns of genes from supplementary tables. Genes are given as human symbols even where the study used another organism, and not in the table's order.

Genes (7): IKBKG, PLCB4, RAB8A, SMAD1, SRGAP2, TF, TKTL2
Column: ijms-26-00823.nxml-Table_1-Specific_Proteins

Paper: PMC11765741
